Paper: PMC8740385
Source: Rummagene, which extracts columns of genes from supplementary tables. Genes are given as human symbols even where the study used another organism, and not in the table's order.

Column: mmc1.docx-6-Enzyme
Genes (7): PDHB CS IDH2 SUCLG1 SDHB SDHA PDHX
